Source: Rummagene, which extracts columns of genes from supplementary tables. Genes are given as human symbols even where the study used another organism, and not in the table's order.

Genes (26): AZU1 CEBPA CEBPB CEBPD CEBPE CSTA CTSG EGR1 ELANE ETS1 FLI1 FOSB GFI1 IKZF1 JUN LGALS1 LMO2 LYL1 LYZ MPO NCF1 NCF2 NCF4 PRTN3 RUNX1 SPI1
Column: NIHMS1824959-supplement-3.xlsx-Table_S3_TF_RPKM-Genes
Caption: were relatively far away from hPSCs in the three-dimensional (3D) principal-component score plot (Figure **S3**)

Genes (18): ARG1 CCL17 CCL2 CCL3 CCL5 CXCL10 CXCL14 CXCL3 CXCL8 CXCR2 CXCR3 ICAM1 IL12A IL12B NOS2 S100A4 TNF VEGFA
Column: NIHMS1824959-supplement-4.xlsx-Table_S4_N1-N2_marker_RPKM-Genes
Caption: expressed a subset of N1 and N2 genes at both high and low levels (**Table S4**)

Genes (30): C5AR1 CD14 CD33 CD44 CEACAM8 CXCR1 CXCR2 CXCR4 FCGR2A FCGR2B FCGR2C FCGR3A FCGR3B FCGRT FPR1 FPR2 FUT4 ICAM3 ITGAL ITGAM ITGAX ITGB2 LTB4R LTB4R2 MME PTPRC SELL TLR1 TLR2 TLR4
Column: NIHMS1824959-supplement-2.xlsx-Table_S2_Surface_RPKM-Genes
Caption: NCF2 and NCF4, are expressed at levels similar to that found in primary neutrophils (**Table S2**)

Paper: PMC9327527
